Paper: PMC8494216 (part 3 of 4)
Gene lists read by software from the paper's tables and supplementary files (Rummagene). Names were converted to human gene symbols, whatever the organism studied; row order is not kept.

Column: supp_gr.273300.120_Supplemental_Table_S4.xlsx-Macro_and_mono_prolif-Unnamed_6
Genes (1021): A2M, ABCA1, ABHD12, ABHD2, ABI3, ABL2, ACAT1, ACER3, ACOT7, ACP5, ACTB, ACTL6A, ACTN1, ACTR2, ADA2, ADAM15, ADAM9, ADAMDEC1, ADAP2, ADISSP, ADORA3, AHCY, AIF1, AK2, AKIP1, AKR1A1, AKR1B1, ALCAM, ALDH2, ALDH3B1, ALDH7A1, ALDOA, ALOX5, ALOX5AP, ANAPC11, ANKRD22, ANLN, ANP32B, ANP32E, ANPEP, ANXA2, ANXA4, ANXA5, AP1B1, AP1S2, AP2S1, APEX1, APLP2, APOBEC3B, APOC1, APOC2, APOE, APPL1, ARF3, ARHGAP11A, ARHGAP18, ARL2, ARL6IP1, ARPC1B, ARPC2, ARPC3, ARPC5, ASAH1, ASF1B, ASPH, ASPM, ASRGL1, ATAD2, ATAD5, ATG3, ATOX1, ATP1B1, ATP1B3, ATP2A2, ATP5F1C, ATP5MC1, ATP5MC3, ATP5ME, ATP5MF, ATP5MJ, ATP5MK, ATP5PB, ATP5PD, ATP5PF, ATP5PO, ATP6AP1, ATP6AP2, ATP6V0B, ATP6V0D1, ATP6V1A, ATP6V1B2, ATP6V1F, AURKA, AURKB, AXL, B3GNT5, BANF1, BCAT1, BCKDK, BEX3, BHLHE41, BID, BIRC5, BLOC1S1, BLVRA, BLVRB, BMP2K, BOLA3, BRCA1, BRCA2, BRI3, BRI3BP, BTK, BUB1, BUB1B, C1QA, C1QB, C1QBP, C1QC, C1orf162, C1orf54, C2, C3, C3AR1, CA2, CALHM6, CALM2, CALM3, CALR, CALU, CAMK1, CAMTA1, CANX, CAP1, CAPG, CAPZA2, CARD9, CARHSP1, CBR1, CBX3, CBX5, CCDC34, CCDC88A, CCL18, CCL2, CCL3, CCL3L3, CCL4L2, CCNA2, CCNB1, CCNB2, CCND1, CCR1, CCT5, CD14, CD151, CD163, CD180, CD1A, CD1C, CD1D, CD1E, CD276, CD300A, CD300C, CD302, CD33, CD36, CD4, CD59, CD63, CD68, CD74, CD81, CD86, CD9, CD93, CDC20, CDCA3, CDCA5, CDCA7L, CDCA8, CDK1, CDK2AP1, CDK4, CDKN2C, CDKN3, CDT1, CEBPB, CEBPD, CENPA, CENPE, CENPF, CENPH, CENPK, CENPM, CENPN, CENPU, CENPW, CEP170, CEP55, CFL1, CHCHD10, CIAO2A, CIP2A, CKAP2, CKAP2L, CKAP5, CKLF, CKS1B, CKS2, CLDN1, CLEC10A, CLEC11A, CLEC4A, CLEC5A, CLEC7A, CLIC4, CLN6, CLSPN, CLTA, CLTC, CNDP2, CNIH4, CNPY3, CNTLN, COLGALT1, COMMD4, COMMD9, COMT, COPRS, COPS3, COQ2, CORO1C, COTL1, COX5A, COX5B, COX6B1, COX7B, COX8A, COXFA4, COXFA4L3, CPM, CPPED1, CPVL, CREG1, CRTAP, CSE1L, CSF1R, CSF2RA, CSF3R, CST3, CSTA, CSTB, CTNNA1, CTNND1, CTRB2, CTSA, CTSB, CTSC, CTSD, CTSH, CTSL, CTSS, CTSZ, CXCL1, CXCL10, CXCL16, CXCL2, CXCL3, CXCL8, CXCL9, CYBA, CYBB, CYBRD1, CYC1, CYFIP1, CYRIB, DAB2, DAPK1, DBI, DBNL, DCTPP1, DDT, DDX39A, DEK, DEPDC1, DERA, DHFR, DIAPH3, DLGAP5, DMXL2, DNAJC15, DNAJC9, DNMT1, DOCK4, DPYSL2, DRAM1, DSE, DST, DTYMK, DUSP23, DUSP3, DUT, DYNC1I2, DYNC2I2, EAF2, EBNA1BP2, ECHS1, ECM1, EFHD2, EIF2S2, EIF4A1, EIF4EBP1, EIF5A, ELOC, EMILIN2, EMP1, ENG, ENO1, ENPP2, ENY2, EPB41L2, EPB41L3, ERH, ESCO2, ETFB, ETS2, ETV5, EZH2, F13A1, FABP5, FADS1, FAM111A, FAM111B, FAM20C, FANCI, FBP1, FCER1A, FCER1G, FCGBP, FCGR1A, FCGR2A, FCGR2B, FCGR3A, FCGRT, FEN1, FES, FGD2, FGD4, FGL2, FH, FIBP, FKBP1A, FKBP3, FLOT1, FMNL2, FN1, FNDC3B, FNIP2, FOLR2, FOXM1, FPR1, FPR3, FRMD4A, FTL, FUCA1, FUCA2, FUOM, FXYD3, G0S2, G6PC3, GAA, GAL3ST4, GAPDH, GAPT, GAS6, GASK1B, GATM, GBA1, GCA, GDI2, GGCT, GGH, GINS2, GLA, GLB1, GLUL, GM2A, GMNN, GNAI2, GNAQ, GNB4, GNG10, GNG5, GNPDA1, GNS, GOLIM4, GPAA1, GPN3, GPNMB, GPR183, GPR34, GPR84, GPX1, GPX3, GPX4, GRN, GSN, GSTO1, GSTP1, GTF3C6, GTSE1, GUSB, H1-5, H2AJ, H2AX, H2AZ1, H2AZ2, H3-3A, H4C3, HADH, HADHA, HAMP, HAUS1, HAUS4, HBEGF, HCK, HDAC2, HDGF, HEBP1, HELLS, HEXA, HEXB, HIF1A, HINT2, HIRIP3, HJURP, HK2, HK3, HMGA1, HMGB1, HMGB2, HMGB3, HMGN2, HMGN3, HMMR, HMOX1, HNMT, HNRNPAB, HNRNPD, HPGDS, HPRT1, HSBP1, HSD17B4, HSP90B1, HTRA1, ICAM1, IDH1, IDH2, IER3, IFI27, IFI30, IFI6, IFITM3, IFNGR1, IFNGR2, IGFBP7, IGSF6, IL10RB, IL13RA1, IL17RA, IL18, IL1B, IL1RN, INS, ISOC2, ITGAM, ITGB2, ITGB5, ITM2B, JPT1, KCNMB1, KCTD12, KDELR2, KHSRP, KIAA0930, KIF11, KIF14, KIF15, KIF20A, KIF20B, KIF22, KIF23, KIF2C, KIF4A, KIFC1, KLF4, KNL1, KNSTRN, KPNA2, KRT19, KRT8, KYNU, LACTB, LAIR1, LAMP2, LAMTOR1, LAMTOR2, LAP3, LAPTM4A, LAPTM5, LAT2, LDHA, LGALS1, LGALS3, LGALS3BP, LGALS9, LGMN, LHFPL2, LIG1, LILRB4, LIMS1, LIPA, LMNA, LMNB1, LMNB2, LPAR6, LPCAT2, LPL, LRMDA, LRP1, LRRC25, LSM3, LSM4, LSM5, LST1, LTBR, LY86, LY96, LYN, LYZ, M6PR, MACROH2A1, MAD2L1, MAFB, MAN2B1, MARCHF1, MARCKS, MARCO, MCM2, MCM3, MCM4, MCM5, MCM6, MCM7, ME2, MEF2A, MEF2C, MELK, MFSD1, MGP, MGST2, MGST3, MICOS10, MIS18BP1, MITF, MKI67, MKKS, MKNK1, MLEC, MMD, MMP12, MMP14, MMP7, MMP9, MND1, MNDA, MPDU1, MPEG1, MPP1, MRC1, MRPL12, MRPL15, MRPL17, MRPL23, MRPL27, MRPL3, MRPL51, MRPL52, MRPL57, MRPS15, MRPS16, MS4A4A, MS4A6A, MS4A7, MSR1, MT1G, MTCH2, MTDH, MTHFD1, MTPN, MYBL2, MYDGF, MYOF, MZT2B, NAA20, NAA38, NAGA, NAGK, NAIP, NANS, NASP, NCAPD2, NCAPG, NCAPG2, NCAPH, NCEH1, NCF2, NCF4, NCOA4, NDC80, NDRG2, NDUFA2, NDUFB1, NDUFB2, NDUFB3, NDUFB7, NDUFC2, NDUFS8, NDUFV3, NECTIN2, NEK6, NENF, NFIC, NIPSNAP2, NIPSNAP3A, NLRP3, NME1, NME4, NPC2, NPL, NQO2, NRM, NRP1, NRP2, NSD2, NUCKS1, NUDT1, NUDT16, NUDT3, NUF2, NUP62, NUPR1, NUSAP1, NUTF2, OAZ1, OAZ2, OGFRL1, OLFML3, OLR1, ORC6, OSM, OTULINL, P2RY13, P2RY6, P4HB, PA2G4, PAICS, PAK1, PALLD, PAPSS1, PARP1, PARVB, PCBD1, PCLAF, PCNA, PDIA4, PDIA6, PDLIM7, PDXK, PEA15, PEPD, PFKL, PFN1, PGD, PHACTR1, PHF19, PHPT1, PKIB, PKM, PKMYT1, PLA2G15, PLA2G7, PLAC8, PLAU, PLAUR, PLBD1, PLD3, PLD4, PLEK, PLEK2, PLEKHB2, PLEKHO1, PLIN3, PLK1, PLOD1, PLSCR1, PLTP, PLXDC2, PLXNB2, PLXNC1, PLXND1, PMP22, POLD1, POLD2, POLD3, POLE3, POMP, PPA1, PPIA, PPIF, PPT1, PRC1, PRDX1, PRDX3, PRDX4, PRKCD, PRKDC, PRPS2, PRR11, PRSS1, PSAP, PSMA3, PSMA4, PSMB3, PSMB5, PSMC3, PSMD14, PSME2, PSMG2, PTAFR, PTGS1, PTMA, PTMS, PTPA, PTPRE, PTPRO, PTTG1, PTTG1IP, PYCARD, PYGL, QKI, QSOX1, RAB13, RAB1A, RAB20, RAB31, RAB32, RAB34, RAC1, RACGAP1, RAD51, RAD51AP1, RAN, RANBP1, RASSF4, RB1, RBBP7, RBM47, RBX1, RCC2, RDX, REEP4, REG1A, RETN, RFC2, RGS1, RGS10, RGS18, RHEB, RHOA, RIN2, RNASE1, RNASE2, RNASE6, RNASEH2A, RNASET2, RNF13, RNF130, RNH1, RNPEP, RPA3, RPL26L1, RPN2, RPS27L, RRBP1, RRM1, RRM2, RTN1, RTN3, RTN4, RXRA, S100A10, S100A11, S100A6, S100B, SAE1, SAMHD1, SAP30, SAT1, SCARB2, SCD, SCPEP1, SDC3, SDCBP, SDF2L1, SDHB, SDS, SDSL, SELENOH, SELENOP, SERF2, SERPINA1, SERPINB6, SERPINF1, SERPING1, SET, SF3B6, SFT2D1, SGK1, SGO1, SGO2, SGPL1, SH2B3, SHCBP1, SIGLEC10, SIGLEC7, SIGLEC9, SIRPA, SIVA1, SKA2, SKAP2, SLAMF8, SLC11A1, SLC15A3, SLC16A10, SLC16A3, SLC1A3, SLC25A39, SLC25A5, SLC29A1, SLC2A5, SLC31A1, SLC31A2, SLC37A2, SLC37A4, SLC39A1, SLC39A8, SLC40A1, SLC43A3, SLC7A7, SLC8A1, SLCO2B1, SLIRP, SMC1A, SMC2, SMC4, SMCO4, SMIM30, SMS, SNCA, SNRNP25, SNRPC, SNRPD1, SNRPE, SNRPF, SNRPG, SNX10, SNX2, SNX3, SNX5, SNX8, SOD2, SORT1, SPAG5, SPARC, SPATS2L, SPC24, SPC25, SPG21, SPI1, SPINK1, SPINT1, SPINT2, SPP1, SPRED1, SPTSSA, SRD5A3, SSB, SSR1, SSR3, SSRP1, ST14, ST3GAL6, STAB1, STMN1, SUMO3, SWAP70, SYK, SYNCRIP, TACC1, TACC3, TALDO1, TASL, TAX1BP3, TBXAS1, TCEAL4, TCEAL9, TCF19, TFDP1, TFEC, TGFBI, TGFBR1, THBD, THEMIS2, TIMM10, TIMM13, TIMM8B, TIMP2, TIMP3, TIPE2, TK1, TKT, TLR2, TM6SF1, TMED9, TMEM106C, TMEM109, TMEM147, TMEM14B, TMEM14C, TMEM160, TMEM167A, TMEM176A, TMEM176B, TMEM51, TMEM97, TMPO, TMSB10, TMSB4X, TMT1A, TNFAIP2, TNFRSF1A, TNFSF13, TNFSF13B, TOP2A, TPI1, TPM3, TPM4, TPMT, TPP1, TPRKB, TPX2, TREM1, TREM2, TROAP, TRPM2, TSPAN3, TSPAN4, TSPO, TTYH3, TUBA1B, TUBA1C, TUBB, TUBB4B, TUBB6, TUBG1, TXNDC17, TYMP, TYMS, TYROBP, U2AF1, UBAC1, UBE2C, UBE2E2, UBE2L3, UBE2S, UBE2T, UCHL3, UHRF1, UNC93B1, UQCC2, UQCC5, UQCR10, UQCRC1, UQCRH, UQCRQ, USP1, VAMP3, VAMP8, VASH1, VDAC1, VDAC3, VIM, VKORC1, VMA21, VPS29, VPS35, VSIG4, VSIR, YBX1, YIF1B, YWHAE, YWHAG, YWHAH, ZCRB1, ZDHHC12, ZFHX3, ZNF385A, ZWINT

Column: supp_gr.273300.120_Supplemental_Table_S4.xlsx-Monocytes-Unnamed_6
Genes (689): ABHD5, ABI3, ACAP2, ACSL1, ACSL4, ACTB, ACTN1, ACTR2, ADA2, ADAP2, ADGRE2, ADISSP, ADM, AGFG1, AGTPBP1, AGTRAP, AHNAK, AHR, AIF1, ALDH2, ALDH3B1, ALDOA, ALOX5, AMPD2, ANPEP, ANXA2, ANXA5, AOAH, AP1S2, AP2S1, APLP2, APOBEC3A, APOBR, AQP9, ARAP1, ARHGAP26, ARHGAP27, ARL4A, ARPC1B, ARPC3, ARPC4, ARPC5, ARRB1, ARRB2, ASAH1, ASGR1, ASGR2, ATF3, ATG16L2, ATG3, ATP2B1, ATP5MC2, ATP5ME, ATP5MJ, ATP5PB, ATP5PO, ATP6V0B, ATP6V0C, ATP6V0D1, ATP6V1B2, BACH1, BAZ2B, BCL2A1, BCL6, BEST1, BID, BLVRA, BLVRB, BNIP3L, BRI3, BST1, BTK, C19orf38, C1orf162, C3AR1, C5AR1, C9orf72, CALHM6, CALM2, CAMK1, CAP1, CAPNS1, CAPZA2, CARD16, CASP1, CAST, CAT, CCDC88A, CCNY, CCR1, CCR2, CD14, CD163, CD1D, CD300A, CD300C, CD300E, CD300LF, CD302, CD33, CD36, CD4, CD48, CD55, CD68, CD74, CD86, CD93, CDA, CDC42, CDC42EP2, CDC42EP3, CDK2AP1, CDKN1C, CEBPB, CEBPD, CFD, CFP, CHP1, CHST15, CIMAP1B, CKAP4, CLEC12A, CLEC4A, CLEC4E, CLEC7A, CLTC, CMTM6, CNIH4, CNPY3, COLGALT1, COMMD9, COMT, CORO1C, COTL1, COX6B1, CPPED1, CPVL, CREB5, CRIP1, CRTAP, CSF1R, CSF2RB, CSF3R, CST3, CSTA, CTBP2, CTNNA1, CTSB, CTSH, CTSS, CTSZ, CUX1, CX3CR1, CXCL16, CYBA, CYBB, CYP1B1, CYRIA, CYTH4, DAPK1, DDX21, DENND10, DENND5A, DIAPH2, DICER1, DMXL2, DOCK2, DOCK5, DOK3, DPEP2, DPYD, DPYSL2, DSE, DUSP1, DUSP6, EEF1G, EFHD2, EGR1, EHBP1L1, EIF3A, EIF4EBP1, ELOB, EMILIN2, EMP3, EPB41L3, EREG, ERGIC1, ETS2, EVI2B, EVI5, F13A1, FAM110A, FAM120A, FBP1, FBXL5, FCER1G, FCGR1A, FCGR2A, FCGR3A, FCGRT, FCN1, FES, FGD2, FGD4, FGL2, FGR, FKBP15, FKBP1A, FKBP5, FLNA, FOS, FOSB, FPR1, FPR2, FTH1, FTL, FYB1, G0S2, GAA, GABARAP, GAPT, GAS7, GASK1B, GBP1, GCA, GDI2, GIMAP8, GLIPR1, GLIPR2, GLRX, GLUL, GMFG, GNAI2, GNAQ, GNB1, GNB2, GNB4, GNG10, GNG5, GNS, GPBAR1, GPCPD1, GPX1, GRB2, GRINA, GRK2, GRK3, GRN, GSTO1, GSTP1, HACD4, HBEGF, HCK, HCLS1, HES1, HHEX, HIGD2A, HIPK3, HK1, HK3, HMOX1, HNMT, HRH2, HSBP1, HSPB1, IER3, IER5, IFI30, IFIT2, IFIT3, IFITM2, IFITM3, IFNGR1, IFNGR2, IGSF6, IL10RB, IL13RA1, IL17RA, IL1B, IL6R, IMPDH1, IQGAP1, IRAK3, IRF5, IRS2, ITGAM, ITGAX, ITGB2, ITM2B, ITPK1, JAK2, JAML, JDP2, JUND, KCNE3, KCTD12, KDM1B, KIAA0930, KLF10, KLF2, KLF3, KLF4, KYNU, LACTB, LAIR1, LAMP2, LAMTOR2, LAMTOR4, LAP3, LAPTM5, LAT2, LCP1, LEPROT, LFNG, LGALS1, LGALS2, LGALS3, LGALS9, LILRA1, LILRA2, LILRA5, LILRA6, LILRB1, LILRB2, LILRB3, LILRB4, LIMS1, LIPA, LMO2, LPCAT2, LRP1, LRRC25, LRRFIP1, LRRK2, LSP1, LST1, LTA4H, LTBR, LY86, LY96, LYN, LYST, LYZ, MACROH2A1, MAFB, MAN2B1, MAP3K1, MAP3K11, MAP3K3, MAPKAPK3, MARCHF1, MARCKS, MARCO, MBD2, MBOAT7, MCL1, MCOLN1, MCTP1, MEF2C, MEFV, MEGF9, METRNL, MFSD1, MGAT1, MGST1, MICOS10, MIDN, MIS18BP1, MNDA, MPEG1, MPP1, MS4A4A, MS4A6A, MS4A7, MSN, MSRB1, MT-ATP6, MT-ATP8, MT-CO1, MT-CO2, MT-CO3, MT-CYB, MT-ND1, MT-ND2, MT-ND3, MT-ND4, MT-ND5, MTSS1, MX2, MXD1, MYD88, MYO1F, MYO1G, MYOF, NAAA, NADK, NAGA, NAGK, NAIP, NAMPT, NAP1L1, NBPF14, NCF1, NCF2, NCOA4, NCOR2, NDUFB1, NFAM1, NFIL3, NFKBIZ, NLRP3, NME2, NOTCH2, NPC2, NPL, NR4A1, NR4A2, NRGN, NUDT16, NUMB, NUP214, OAS1, OGFRL1, OSBPL11, OSCAR, P2RX1, P2RY13, PAK1, PARVG, PDK4, PDLIM5, PECAM1, PFDN5, PGD, PGLS, PHC2, PICALM, PID1, PIK3AP1, PILRA, PLAC8, PLAUR, PLBD1, PLCB2, PLEC, PLEK, PLEKHO1, PLEKHO2, PLIN2, PLIN3, PLSCR1, PLXDC2, PLXNB2, PLXNC1, POLE4, POU2F2, PPM1F, PPP1R9B, PPT1, PRAM1, PRELID1, PRKACA, PRKCB, PRKCD, PRMT2IP, PSAP, PSEN1, PSMA4, PSTPIP2, PTAFR, PTEN, PTGS2, PTP4A2, PTPN12, PTPN18, PTPN6, PTPRE, PTTG1IP, PYCARD, PYGL, QKI, RAB10, RAB24, RAB31, RAB32, RAB3D, RAC1, RALB, RARA, RASGRP4, RASSF2, RASSF4, RBM47, RBP7, RCBTB2, RELT, RETN, RGS18, RGS19, RGS2, RHOA, RHOB, RHOC, RHOG, RHOQ, RILPL2, RIN2, RIN3, RIPOR2, RNASE2, RNASE6, RNASEK, RNASET2, RNF13, RNF130, RNF141, RNF144B, RNF149, RNH1, RNPEP, RP2, RPL39, RPS24, RPS9, RRAS, RTN3, RTN4, RXRA, RYBP, S100A10, S100A11, S100A12, S100A4, S100A6, S100A8, S100A9, SAMHD1, SAP30, SAT1, SCARB2, SCIMP, SCO2, SCPEP1, SDCBP, SEC11A, SEC14L1, SECTM1, SERF2, SERP1, SERPINA1, SERPINB1, SERPINB6, SGK1, SH2B3, SH3BGRL, SH3BGRL3, SH3BP2, SHKBP1, SHOC2, SHTN1, SIDT2, SIGLEC10, SIGLEC14, SIGLEC9, SIRPA, SIRPB1, SKAP2, SLC11A1, SLC15A3, SLC16A3, SLC25A37, SLC2A6, SLC31A2, SLC43A2, SLC7A7, SLC8A1, SLCO3A1, SMAP2, SMCO4, SNN, SNX10, SNX18, SNX2, SNX27, SOCS3, SOD2, SORT1, SPG21, SPI1, SPTLC2, SRGAP2, SSH2, STAB1, STAT2, STAT6, STMP1, STX11, STXBP2, SULF2, SULT1A1, SVIL, SYK, TALDO1, TAOK3, TBC1D8, TBXAS1, TCF7L2, TCIRG1, TENT5A, TET2, TFEC, TGFBI, TGOLN2, THBD, THBS1, THEMIS2, TIMM8B, TIMP1, TIMP2, TIPE2, TKT, TLN1, TLR1, TLR2, TLR4, TLR8, TM9SF2, TMBIM4, TMEM127, TMEM154, TMEM167A, TMEM176A, TMEM176B, TMSB10, TMT1A, TNFAIP2, TNFRSF1A, TNFRSF1B, TNFSF10, TNFSF13, TNFSF13B, TOMM6, TPM3, TPP1, TRAPPC5, TREM1, TRIB1, TRMT1, TSPO, TTYH3, TUT7, TYMP, TYROBP, UBE2D1, UBE2E2, UBE2R2, UBXN11, UNC119, UNC93B1, UPP1, UQCRC1, USP15, USP3, UTRN, VAMP3, VAMP5, VAMP8, VASP, VCAN, VCL, VIM, VMP1, VNN2, VPS35, VSIR, WARS1, WAS, WASF2, WASHC4, WSB1, YBX1, YBX3, ZEB2, ZFAND2A, ZFAND5, ZNF106, ZNF385A, ZYX

Column: supp_gr.273300.120_Supplemental_Table_S4.xlsx-cDC-Unnamed_6
Genes (480): ACHE, ACOT7, ACOT9, ACTB, ACTG1, ACTN1, ACTR3, ADAM19, ADISSP, AHR, AIF1, ALCAM, ALDH2, ALG2, ANPEP, ANTXR2, ANXA2, AOC1, AP1S2, AP2S1, APP, APPL1, AREG, ARHGAP10, ARHGAP31, ARHGAP5, ARHGEF2, ARL8B, ARPC2, ARPC5, ASAP1, ATF5, ATG3, ATOX1, ATP1B3, ATP2B1, ATP6V0B, ATP6V0E1, AXL, BACC1, BASP1, BATF3, BCL11A, BCL2A1, BCL2L14, BCL6, BEST1, BHLHE40, BID, BIRC3, BLOC1S6, BMP2K, BZW1, C1orf162, C1orf54, CADM1, CALCRL, CALHM6, CAT, CBFA2T3, CBX6, CCDC50, CCDC88A, CCL17, CCL19, CCL22, CCND1, CCR7, CCSER1, CD200, CD274, CD40, CD55, CD59, CD74, CD80, CD83, CD86, CDK2AP1, CDKN1A, CEP350, CERS6, CFL1, CFLAR, CFP, CHMP1B, CHMP4B, CIITA, CKB, CLEC7A, CLEC9A, CLIC2, CLNK, CMTM6, CNDP2, COTL1, COXFA4L3, CPNE3, CPVL, CRLF2, CSF2RA, CSF2RB, CSRP1, CST3, CSTA, CTNNA1, CTSH, CTSZ, CTTNBP2NL, CUL1, CUX1, CXCL16, CXCL9, CYB5R3, CYP2S1, CYRIA, CYRIB, DAPK1, DAPP1, DBI, DBNL, DCAF6, DDAH2, DENND5A, DLGAP4, DNAJA1, DNAJB6, DNAJC15, DNASE1L3, DPYSL2, DSE, DST, DUSP5, EBI3, EDEM1, EEF1A1, EGLN3, EIF3L, EIF6, ENO1, ENSA, ERICH1, ETV3, ETV6, F11R, FABP5, FCGRT, FGD2, FGL2, FKBP4, FLOT1, FLT3, FNBP1, FNIP2, FSCN1, FTH1, FYTTD1, G0S2, GABARAP, GABARAPL2, GADD45A, GAS6, GBP1, GCA, GCSAM, GDI2, GNA15, GNG5, GPAT3, GPR137B, GPR157, GPR183, GPX1, GPX4, GRINA, GRK3, GRN, GRSF1, GSN, GSTP1, H2AZ1, H3-3A, HCK, HDAC9, HIVEP1, HMGA1, HMGN3, HMOX1, HPS5, HSPB1, HSPD1, HSPH1, ICAM1, ID2, IDO1, IER3, IER5, IFI30, IFITM3, IFNGR1, IFNGR2, IGFBP7, IL13RA1, IL15, IL3RA, IL4I1, INSIG1, IRF4, IRF8, ITGAX, JPT1, KCNK6, KDM2B, KIF2A, KLF4, KYNU, LAD1, LAMP3, LAP3, LCP1, LGALS1, LGALS2, LGALS9, LILRA4, LILRB4, LIMCH1, LITAF, LMNA, LMNB1, LRRFIP2, LRRK1, LSP1, LST1, LY75, LY86, LYN, LYZ, MACROH2A1, MALT1, MAN2B1, MAP3K13, MAP3K14, MAP4K4, MARCHF1, MARCKS, MARCKSL1, MCM5, MCOLN2, MED13L, MGLL, MGST2, MICAL1, MMD, MNDA, MOB1A, MOB1B, MPEG1, MPZL1, MRPL18, MRTFA, MS4A6A, MTHFD2, MTPN, MYCL, MYD88, MYL6, NAA25, NAAA, NABP1, NAGA, NAP1L1, NAV1, NCCRP1, NDE1, NDRG2, NDUFV2, NECTIN2, NET1, NFE2L2, NFKB1, NFKBID, NIBAN1, NINJ1, NME2, NME4, NOPCHAP1, NR4A3, NRP2, NUB1, OAZ1, OAZ2, OPN3, OSTF1, OXSR1, P2RY14, P2RY6, PABPC1, PADI2, PAK1, PALLD, PDLIM5, PEA15, PELI1, PFN1, PGLS, PHLDA2, PKIB, PKM, PLAC8, PLD4, PLEK, PLEKHA5, PLEKHO1, PLSCR1, PLXNC1, PNRC1, POGLUT1, POMP, PPA1, PPIA, PPIF, PPP1R14A, PPT1, PRCP, PRRG4, PSD3, PSME2, PTMS, PTPN1, PTPRE, PTRHD1, RAB10, RAB11A, RAB11FIP1, RAB29, RAB31, RAB32, RAB7A, RAB7B, RAB8B, RAB9A, RAC1, RALA, RAMP1, RAP1B, RAP2B, RASSF2, RASSF4, RBM3, RBM47, REL, RELB, REPIN1, RFTN1, RGS10, RIPK2, RNASE6, RNF144B, RNH1, RP2, RPS11, RPS24, RPS27L, RTN4, RUFY3, S100A10, S100A11, S100B, SAMHD1, SAT1, SEC61B, SEMA4A, SEMA7A, SERPINB1, SERPINB6, SERPINB9, SERPINF1, SERPINF2, SERTAD2, SFT2D2, SGK1, SH2B3, SHTN1, SINHCAF, SIRAL2, SLAMF7, SLAMF8, SLC25A5, SLC31A2, SLC41A2, SLC44A1, SLC7A11, SLCO5A1, SMCO4, SMIM14, SNAP23, SNN, SNRNP25, SNX3, SOD2, SOX4, SPECC1, SPI1, SPIB, SPINT2, SPRED2, SQSTM1, ST8SIA4, STARD7, STK4, STX11, SUB1, SULF2, SWAP70, SYK, SYNGR2, TACSTD2, TAGLN2, TALDO1, TAMALIN, TAP1, TBC1D4, TBC1D8, TBC1D9, TCF4, TES, THBD, THEMIS2, TIFAB, TIMP1, TMEM14C, TMEM176A, TMEM176B, TMSB10, TMSB4X, TNFAIP2, TNFSF13B, TOMM34, TOP1, TPM3, TPM4, TRAF1, TRAFD1, TRIB1, TRIP10, TSPAN13, TSPAN33, TTYH2, TUBA1A, TUBA1B, TUBA1C, TUBB, TUBB6, TVP23A, TXN, TYMP, TYROBP, UBD, UBE2A, UBE2E2, UBE2F, UCP2, UGCG, USP12, UVRAG, VAC14, VDAC1, VDAC2, VIM, VMO1, VOPP1, WARS1, WDFY4, XCR1, YBX1, YWHAE, ZFAND5, ZNF366, ZNF385A, ZYX

Column: supp_gr.273300.120_Supplemental_Table_S4.xlsx-pDC-Unnamed_6
Genes (863): ABCE1, ABHD15, ACSL3, ACTN4, ADAM19, ADGRG5, ADI1, ADPGK, ADTRP, AEBP1, AFF1, AFF3, AGPAT2, AGPAT5, AHCY, AHI1, AKAP13, AKAP9, AKIRIN2, AKR1C3, ALCAM, ALDH2, ALG2, ALOX5AP, AMZ2, ANKRD11, ANTXR2, ANXA11, AP1S2, AP3S1, APEX1, APP, APPL1, ARCN1, AREG, ARF1, ARF4, ARFGAP3, ARHGAP17, ARHGAP27, ARHGAP31, ARHGAP5, ARID2, ARID3A, ASIP, ASPH, ATF5, ATG101, ATP13A2, ATP6V0B, ATP6V0C, ATP6V1A, ATP6V1G1, ATPAF2, B4GALT1, BACC1, BAG1, BAIAP2, BANP, BAZ2B, BCL11A, BCL2L11, BCL2L13, BCL7A, BEX4, BID, BLNK, BLTP2, BRD4, BTAF1, BTG2, BTK, BZW1, C11orf24, C12orf75, C1QBP, C6orf62, CA8, CALCRL, CANX, CAPG, CAPN15, CAPRIN1, CARD11, CASP3, CAT, CBFA2T3, CBX6, CCAR1, CCDC186, CCDC50, CCDC69, CCDC88A, CCR2, CCT2, CD164, CD2AP, CD300A, CD36, CD38, CD4, CD47, CD68, CD74, CD83, CDC50A, CDCA7L, CDH1, CDK2AP2, CDKN1A, CDKN2D, CDYL, CERS6, CHAF1A, CHCHD2, CHD9, CHML, CHMP4B, CIAO2A, CIB2, CIITA, CLCN5, CLEC4C, CLIC3, CLINT1, CLMN, CLN8, CLTC, CMKLR1, CMTM7, CNDP2, CNP, CNPY3, COBLL1, COL24A1, COL26A1, COMT, COPA, COPG1, CORO1C, CPLX1, CPNE3, CREB3L2, CRIM1, CRYBG3, CRYM, CSF2RA, CSF2RB, CSNK1A1, CSNK1E, CST3, CTBP1, CTNS, CTSB, CTSC, CTSZ, CUX1, CUX2, CXCR3, CXXC5, CYB561A3, CYBB, CYFIP2, CYP46A1, CYRIA, CYSLTR1, CYSTM1, CYTH4, CYYR1, DAAM1, DAB2, DAPK1, DAPP1, DBI, DBNL, DCK, DDAH2, DDB1, DDX39B, DENND5A, DERL3, DFFA, DHRS7, DHTKD1, DIPK2A, DLGAP4, DNAJA1, DNAJB11, DNAJB9, DNAJC3, DNAJC4, DNAJC7, DNASE1L3, DPYSL2, DRD4, DSE, DSG2, DST, DSTN, DUSP22, DUSP3, DUSP5, ECE1, ECHDC1, EDEM1, EGLN3, EIF1AY, EIF2AK4, EIF2S2, EIF3A, EIF3L, EIF4A3, EIF4G2, EIF5A, ELOA, ENDOG, ENPP2, ENY2, EP300, EPHA2, EPHB1, ERN1, ERP29, ETV3, ETV6, EZR, FAABTP, FABP5, FADS1, FARP2, FBRS, FBRSL1, FBXW11, FCER1G, FCHSD2, FERMT3, FEZ2, FGD2, FKBP2, FLNB, FLT3, FMNL3, FUT7, FUZ, FYTTD1, FZD3, GAB1, GABARAP, GABARAPL2, GAK, GALNT2, GALNT3, GAPT, GAS6, GCLM, GGNBP2, GLT1D1, GM2A, GMPPB, GNA12, GNA15, GNAQ, GNAS, GNB1, GNB4, GNG5, GNG7, GNL3, GORASP2, GPATCH11, GPM6B, GPR183, GPX1, GPX7, GRAMD1B, GRB2, GRN, GRSF1, GSN, GTF2I, GYS1, GZMB, H1-10, H1-2, H1-3, H2AC18, H2AC19, H2AC6, H2BC12, H2BC21, H3-3A, HADH, HDAC2, HDLBP, HERPUD1, HHEX, HIGD1A, HINT1, HIP1, HIVEP1, HM13, HMGN3, HNRNPH1, HNRNPUL1, HS3ST3B1, HSD17B12, HSP90AA1, HSP90B1, HSPA5, HSPH1, HVCN1, HYOU1, ICAM1, ICOSLG, IDH3A, IFI44L, IFIT2, IFNAR1, IFNAR2, IFNLR1, IGF2R, IGFLR1, IL10RA, IL18R1, IL3RA, IL4I1, IL6ST, ILF2, INPP4A, IQSEC1, IRF2BP2, IRF4, IRF7, IRF8, ITCH, ITM2C, ITPR2, IVD, JAML, JCHAIN, JMJD1C, KCNK10, KCTD5, KDELR2, KDM5A, KIF5B, KLHL6, KMO, KPNA2, KRT5, KTN1, KYNU, LAIR1, LAMP5, LAP3, LAPTM4A, LARP4B, LDLRAD4, LETM1, LGMN, LHFPL2, LILRA4, LILRA5, LILRB1, LILRB2, LILRB4, LIMD1, LIME1, LPXN, LRRC26, LRRC59, LRRK1, LTAP1, LTB, LYN, LYSMD2, M6PR, MACROH2A1, MAD2L2, MAGED1, MAGT1, MALT1, MAN1A1, MAN2B1, MANF, MAP1A, MAP2K3, MAP2K6, MAP3K2, MAP4K4, MAPKAPK2, MARCKSL1, MCC, MCM5, MCOLN2, MDFIC, MDM4, MDN1, MED13L, MEF2C, MEF2D, MFSD12, MGAT2, MGLL, MGST2, MIA3, MICAL1, MIDEAS, MIF4GD, MILR1, MIS18BP1, MLEC, MLF2, MOB1A, MOB1B, MORF4L2, MPEG1, MPZL1, MRPL36, MRPS6, MS4A6A, MTDH, MTMR1, MTPN, MX1, MX2, MYB, MYBL2, MYCL, MYD88, MYO1E, MZB1, N4BP2, N4BP2L1, NADK, NAGA, NAGK, NANS, NAPA, NAPSA, NBPF10, NBPF14, NCF1, NCOA4, NECTIN1, NEK8, NET1, NFATC2IP, NFE2L2, NFKB1, NFKBID, NFX1, NGLY1, NIBAN3, NIN, NINJ1, NIPA2, NLRP7, NME4, NME8, NMT1, NOPCHAP1, NOTCH2, NOTCH4, NPC1, NPC2, NPIPB5, NPTX2, NR3C1, NR4A3, NRDC, NREP, NRP1, NRROS, NUCB2, NUDT22, NUP62, NUS1, ODC1, OFD1, OGT, OPN3, OS9, OSTC, OTULINL, OXR1, P2RX1, P2RY14, P2RY6, P4HB, PABPC1, PABPN1, PACSIN1, PAFAH2, PAG1, PAIP1, PALD1, PARK7, PARP10, PARVB, PBRM1, PBX3, PCM1, PDIA3, PDIA4, PDPK1, PEA15, PFKFB2, PFKL, PGD, PHACTR1, PHB1, PHEX, PHF14, PI4KA, PIK3AP1, PIK3CG, PIP5K1A, PLAAT3, PLAC8, PLD4, PLEK, PLP2, PLSCR1, PLVAP, PLXNA4, PLXNB2, PMEPA1, PNOC, POLB, POLR2A, POMP, PPIA, PPIB, PPM1G, PPM1J, PPM1K, PPP1R14A, PPP1R14B, PPP6R1, PRKCB, PRKCD, PRMT2IP, PRMT7, PRMT9, PROC, PRPF40A, PRXL2A, PSMA3, PSMA6, PSMB5, PTBP3, PTCRA, PTGDS, PTP4A3, PTPN1, PTPN2, PTPRE, PTPRS, PTRHD1, PTTG1IP, PXK, QKI, RAB11FIP1, RAB34, RAB40B, RAB4B, RALA, RANBP2, RAP1GDS1, RASD1, RASSF2, RBBP4, RBIS, RBM17, RBM47, RBM6, RBMX, RECQL5, REL, RELB, RELL1, RELT, REPIN1, RFTN1, RGS2, RHEX, RIPOR1, RMC1, RMDN3, RNASE6, RNASEH2B, RNASET2, RNF11, RNF126, RNF130, RNF144B, RNF149, RNF5, RPL23, RPN1, RPN2, RPS11, RPS28, RPS6KA2, RPS6KA4, RRBP1, RREB1, RTN4, RTRAF, RUBCN, RUBCNL, RUNX1, RUNX2, SAMHD1, SAP30BP, SCAF11, SCAMP5, SCARB1, SCARB2, SCN9A, SCRN1, SCT, SEC11C, SEC13, SEC16A, SEC31A, SEC61A1, SEC61B, SEC61G, SEC63, SEL1L3, SELENOF, SELENOH, SELENOS, SELL, SELPLG, SEMA3C, SEMA4A, SEMA7A, SEPHS1, SEPTIN11, SERP1, SERPINB9, SERPINF1, SERPINF2, SERPING1, SERTAD2, SET, SETBP1, SFMBT2, SFPQ, SFT2D1, SFT2D2, SGSM3, SH2B3, SH2D3C, SH3BP4, SH3TC1, SHD, SIDT1, SIK1, SINHCAF, SIRPB1, SIVA1, SKAP2, SLAMF7, SLC12A3, SLC12A7, SLC15A4, SLC20A1, SLC29A1, SLC2A1, SLC2A6, SLC30A5, SLC32A1, SLC33A1, SLC35E1, SLC35F3, SLC35H1, SLC38A2, SLC3A2, SLC41A2, SLC44A2, SLC7A11, SLC7A5, SLC7A6, SLC9A7, SMARCB1, SMC6, SMIM14, SMIM3, SMIM5, SMPD3, SNAP29, SNCA, SND1, SNRNP25, SNURF, SNX18, SNX3, SNX9, SOX4, SP110, SPART, SPATS2, SPCS1, SPCS3, SPHK1, SPIB, SPINT2, SPN, SPON2, SPRED2, SQSTM1, SRC, SRD5A1, SRGAP2, SRP14, SRP72, SRPRA, SRSF6, SSR1, SSR3, SSR4, ST14, ST3GAL2, ST3GAL4, ST6GALNAC4, STAP1, STAT2, STAT6, STMN1, STRBP, STT3A, STX18, STX7, SUB1, SULF2, SUPT4H1, SUPT5H, SUSD1, SYK, SYNGR2, SYVN1, TACC1, TAGLN2, TALDO1, TAMALIN, TAPBP, TARBP1, TASL, TATDN3, TAX1BP3, TBC1D13, TBC1D8, TBC1D9B, TBL1XR1, TCF3, TCF4, TCL1A, TDG, TENT4A, TERF1, TET2, TEX2, TFEC, TGFBI, TGFBR1, TGFBR2, THBD, THEMIS2, TIFAB, TIMM13, TLR7, TLR9, TM9SF2, TM9SF3, TMED10, TMED2, TMEM109, TMEM184B, TMEM268, TMEM70, TMEM8B, TMT1A, TMX1, TMX3, TNFRSF21, TNFSF13, TNFSF13B, TOP1, TOR3A, TP53I11, TP53I13, TPM2, TPP1, TRABD, TRAF4, TRAM1, TRIM22, TRIM44, TRPM2, TSPAN13, TSPAN3, TSPYL2, TTC24, TTC3, TTC39A, TTC7A, TUBB6, TUBG1, TUT4, TXN, TXNDC5, TXNRD1, TYROBP, U2AF1, UBE2A, UBE2E2, UBE2J1, UBL7, UCK2, UCP2, UGCG, ULK1, UNC93B1, USF1, USF2, USO1, USP11, USP24, USP7, UVRAG, VAMP8, VASH2, VDAC3, VEGFB, VEZF1, VIPR2, WARS1, WASF2, WDFY2, WDFY4, WNT10A, XBP1, XPNPEP1, YTHDF2, YWHAE, YWHAG, ZBTB18, ZBTB33, ZDHHC17, ZDHHC4, ZEB2, ZER1, ZFAT, ZFYVE26, ZKSCAN1, ZMIZ2, ZNF22, ZNF326, ZNF706

Column: supp_gr.273300.120_Supplemental_Table_S4.xlsx-mDC-Unnamed_6
Genes (510): ACAA1, ACER3, ACTB, ACTN1, ACTR2, ADA2, ADAM28, ADISSP, AHR, AIF1, AKR1A1, ALCAM, ALDH2, ALOX5, ANKRD22, ANXA2, ANXA5, AP1S2, AP2S1, APEX1, APLP2, APOBR, AREG, ARF3, ARHGAP18, ARHGAP31, ARPC1B, ARPC3, ARPC5, ASAP1, ATF3, ATF5, ATG3, ATP1B1, ATP1B3, ATP2B1, ATP5F1C, ATP6AP1, ATP6V0B, ATP6V1B2, ATP6V1F, AVPI1, AXL, B3GNT5, BASP1, BCL2A1, BEST1, BID, BLOC1S6, BNIP3L, BRI3, BTK, C1QA, C1QB, C1QC, C1orf162, C1orf54, C3, C3AR1, CA2, CACNA2D3, CALCRL, CALHM6, CAP1, CAPG, CAPNS1, CAT, CCDC88A, CCL17, CCL22, CD14, CD163, CD1A, CD1B, CD1C, CD1D, CD1E, CD207, CD300A, CD300C, CD302, CD33, CD4, CD63, CD68, CD74, CD83, CD86, CD9, CD93, CDK2AP1, CDKN1A, CEACAM4, CEBPB, CEBPD, CEP170, CFP, CHMP1B, CIITA, CKLF, CLEC10A, CLEC12A, CLEC4A, CLEC5A, CLEC7A, CLIC2, CMTM6, CNDP2, CNPY3, COMT, CORO1C, COTL1, COXFA4L3, CPM, CPPED1, CPVL, CREB5, CRTAP, CSF1R, CSF2RA, CSF3R, CST3, CSTA, CTNNA1, CTNND1, CTSH, CTSS, CTSZ, CXCL16, CXCL2, CXCL8, CYBB, CYP2S1, CYRIA, CYRIB, DAPP1, DBI, DDAH2, DOCK5, DPYSL2, DSE, DUSP3, EFHD2, EIF2AK4, EIF3L, EIF4A1, EMILIN2, ENG, EPB41L2, EPB41L3, EREG, ETS2, ETV3, ETV6, F13A1, FABP5, FBP1, FCER1A, FCER1G, FCGR1A, FCGR2A, FCGR2B, FCGRT, FCN1, FES, FGD2, FGD4, FGL2, FGR, FILIP1L, FKBP1A, FKBP5, FLOT1, FLT3, FNIP2, FPR1, FPR3, FSCN1, FTH1, G0S2, GABARAP, GADD45B, GAPT, GAS6, GBP1, GCA, GDI2, GGTA1, GK, GLA, GLIPR1, GLUL, GNA15, GNAI2, GNAQ, GNG10, GNG5, GPAT3, GPR157, GPR183, GPX1, GPX4, GRINA, GRK3, GRN, GSN, GSTO1, GSTP1, H3-3A, HAVCR2, HBEGF, HCK, HCLS1, HDAC9, HERPUD1, HEXB, HMGA1, HMOX1, HNMT, HPS5, HRH2, HSBP1, HSPB1, ICAM1, IDO1, IER3, IER5, IFI30, IFITM3, IFNGR1, IFNGR2, IGFBP7, IGSF6, IL13RA1, IL18, IL1B, IL1R2, IL1RN, IL4I1, INS, INSIG1, INSR, IRAK3, ITGAM, ITGAX, ITGB2, ITM2B, JAML, KCNK6, KCNMB1, KCTD12, KIAA0930, KLF10, KLF4, KYNU, LACTB, LAMP3, LAMTOR1, LAMTOR2, LAP3, LAPTM4A, LAT2, LGALS1, LGALS2, LGALS9, LILRA2, LILRB2, LILRB3, LILRB4, LIMS1, LITAF, LMNA, LMO2, LPCAT2, LRRC25, LRRFIP1, LSP1, LST1, LTBR, LY86, LY96, LYN, LYZ, MACROH2A1, MAFB, MAN2B1, MAP2K1, MAP3K13, MAP3K8, MARCHF1, MARCKS, MARCKSL1, MBOAT7, MCTP1, MEF2A, MEF2C, METRNL, MFSD1, MGAT1, MGST2, MNDA, MPEG1, MRC1, MS4A6A, MS4A7, MTDH, MXD1, MYD88, MYOF, NAAA, NAGA, NAMPT, NAP1L1, NAV1, NCF2, NCOA4, NDRG2, NECTIN2, NET1, NFE2L2, NFKB1, NFKBID, NIPSNAP3A, NLRP3, NME2, NOPCHAP1, NPC2, NR4A1, NR4A2, NR4A3, NUDT16, NUDT3, OGFRL1, OLR1, OSM, OTULINL, P2RY13, P2RY14, PABPC4, PAK1, PARM1, PDK4, PEA15, PER1, PGLS, PHACTR1, PHLDA2, PICALM, PID1, PILRA, PKIB, PKM, PLAC8, PLAUR, PLBD1, PLD4, PLEK, PLEKHO1, PLIN3, PLSCR1, PLXDC2, PLXNB2, PLXNC1, PON2, PPA1, PPIF, PPP1R14A, PPT1, PRAM1, PRCP, PSAP, PSTPIP2, PTAFR, PTGS1, PTPRE, PTRHD1, PTTG1IP, PYCARD, QKI, QPCT, RAB20, RAB31, RAB32, RAB7A, RAC1, RALA, RASSF4, RBM47, RCC2, REL, RGS10, RGS18, RGS2, RHOB, RHOG, RILPL2, RIN3, RIPK2, RNASE6, RNASET2, RNF13, RNF130, RNF144B, RNH1, RPL23, RPL7, RPS11, RPS24, RTN1, RTN4, S100A10, S100A11, S100A6, S100B, SAMHD1, SAT1, SCIMP, SEC11A, SEMA4A, SERPINA1, SERPINB1, SERPINB6, SERPINB9, SERPINF1, SGK1, SH2B3, SH3BGRL, SHTN1, SIGLEC10, SIRPA, SKAP2, SLAMF8, SLC15A3, SLC16A3, SLC25A5, SLC31A2, SLC43A2, SLC8A1, SMAP2, SMCO4, SNX10, SNX3, SNX8, SOD2, SPECC1, SPI1, SPINT2, SPTLC2, SRGAP1, SRGAP2, SRGN, SSR1, ST14, STK38L, STX11, STX7, SULF2, SYK, SYNGR2, TAMALIN, TASL, TBXAS1, TET2, TGFBI, THBD, THBS1, THEMIS2, TIMP1, TIPE2, TKT, TLR2, TM6SF1, TMEM14C, TMEM176A, TMEM176B, TMEM273, TMSB10, TMSB4X, TMT1A, TNFAIP2, TNFRSF1A, TNFSF13, TNFSF13B, TPM4, TPP1, TRIB1, TUBA1B, TXN, TYMP, TYROBP, UBE2E2, UVRAG, VAMP8, VASH1, VASP, VEGFA, VIM, VMO1, VPS29, VPS35, VSIG4, VSIR, WARS1, YBX1, YBX3, YIF1B, YWHAE, YWHAH, ZFAND5, ZNF385A

Column: supp_gr.273300.120_Supplemental_Table_S4.xlsx-Mast_cells-Unnamed_6
Genes (216): ABHD2, ACER3, ACSL4, ACTR2, ADA2, ADRB2, AHNAK, AHR, AKT1, ALDH1A1, ALOX5, ANXA1, ANXA2, ANXA4, APH1A, APOE, AREG, ARHGAP18, ARHGEF40, ARHGEF6, ASAH1, ATP1A1, ATP6V0A2, BACE2, BEX4, BIRC3, BMP2K, BRI3, BTK, CALB2, CAPG, CAPNS1, CAST, CAVIN2, CCDC88A, CD33, CD63, CD68, CD81, CD82, CD84, CD9, CEBPD, CLU, CNRIP1, COPA, CPA3, CPM, CSF1, CSF2RB, CSRNP1, CST3, CSTB, CTNNB1, CTNNBL1, CTSB, CTSD, CTSG, CXCL16, CXCR4, DDAH2, DLC1, DUSP1, DUSP6, EGR1, EGR3, EIF2AK1, EIF4G1, ESYT1, FAM53C, FCER1G, FLNA, FLOT1, FN1, FOS, FOSB, FOSL2, FOXP1, FTL, GALC, GATA2, GCSAML, GDI1, GLUL, GM2A, GNAI2, GNAQ, GNAS, GNPTAB, GRAP2, GRK2, GRN, GSN, HDC, HPGD, HPGDS, HS6ST1, HSPA5, ID2, IER3, IER5, IGFBP7, IL18, IL18R1, IL33R, INTS6, IRS2, ITGAM, ITGAX, ITGB2, JUND, KIT, KLF2, KLF4, LAIR1, LAPTM4A, LAT2, LCP1, LIF, LMNA, LMO4, LPCAT2, LRRFIP1, LYN, LYZ, MAFB, MAOB, MAST4, MBOAT7, METRNL, MIDN, MITF, MLPH, MPP1, MS4A2, MSN, MSRA, MYADM, MZT2B, NCOR2, NFIC, NFKB1, NFKBIA, NFKBIZ, NHSL3, NIBAN2, NPC2, NR4A1, NUDT3, P2RX1, P4HB, PBX1, PCBP1, PER1, PLAUR, PLIN2, PMP22, POU2F2, PRKAR1A, PSAP, PTAFR, PTGS1, PTGS2, RAB27B, RAB32, RAB37, RAB7A, RAC2, RASGRP4, RENBP, RGS1, RGS13, RGS2, RHOBTB3, RIN3, RNF130, RPL23, RPL27A, RPS20, RPS6KA1, RPS6KA5, SEPTIN9, SGK1, SLC18A2, SLC26A2, SLC43A3, SLC44A1, SLC45A3, SMIM3, SNRNP200, SOX4, SPI1, SPINT2, SPP1, STX3, SWAP70, TENT5A, TESPA1, TIMP1, TIMP3, TMEM154, TMEM176B, TPSAB1, TPSB2, TPSD1, TSC22D1, TXNIP, TYROBP, UBALD2, UNC13D, VAT1, VCAN, VEGFA, VIM, VWA5A, ZFP36

Column: supp_gr.273300.120_Supplemental_Table_S5.xlsx-2-Unnamed_6
Genes (43): CCL5, CD7, CD8A, CRIP1, CST7, DNAJB1, DUSP1, DUSP2, EEF1G, ETS1, FOS, FYB1, GABARAP, GBP5, GNLY, GZMA, GZMH, GZMK, HSPA1B, IFITM1, IL2RB, IL32, JUN, KLF2, KLRD1, LSP1, MT-ATP6, MT-ATP8, MT-CO1, MT-CO2, MT-ND3, NCOR2, NKG7, NR4A2, PFN1, PLAAT4, PRF1, PTPRCAP, PVRIG, RNASEK, RPS26, SEPTIN7, TXNIP
